Source: Rummagene, which extracts columns of genes from supplementary tables. Genes are given as human symbols even where the study used another organism, and not in the table's order.

Genes (55): AAAS, ADAM17, BCAT1, BCL2, BCL2L1, BMP2, BST1, CASK, CAV2, CCL17, CCL23, CCNL1, CD34, CDC27, CHID1, COPS7B, DAZ4, DPYSL5, FRMPD3, GDF3, GLRA3, LLPH, MADD, MAPKAPK3, NKX3-2, NR2C2, OR12D3, PABPC4, PPP4R3B, PRAMEF19, PSMD6, RAB1A, RAD21, RAD51, RAP1A, RBM3, RPA2, RPS24, RPS6KB1, SLC39A10, SLCO1A2, SMO, SPARC, SPOCK2, STK11, SYK, TCTN2, TGFB1, TGFBR1, TNKS, TOMM22, TP63, VPS4B, WASF1, WNK1
Column: bt-30-1-98-supple2.xlsx-GO_BP-Unnamed_1259

Genes (56): ACKR3, AREL1, BAG4, BECN1, CALR, CAV1, CAV3, CCL18, CCL24, CDC42, CLOCK, DELE1, FZD1, IL21, MANF, MAP4K2, MEGF10, NDRG4, NIBAN2, NUP85, PRAMEF20, PSMC3, PSMD9, PTAFR, PTCH2, PTPRF, QDPR, RAD23A, RAD52, RASAL1, RBM4, RDX, RFC2, RFNG, ROCK2, RPL3, RPS19, RPS25, SCARF1, SELENON, SEMA3G, SERPINE3, SLC22A1, SLC2A1, SMPD1, SPINT1, STRN, SUPT6H, SYN1, TADA2A, TGIF1, TH, TRAF6, TRIM24, TRPM3, WASL
Column: bt-30-1-98-supple2.xlsx-GO_BP-Unnamed_1260

Genes (55): ACSBG2, BCAT2, BDKRB1, BID, BNC1, BST2, CCL19, CDC20, CDC23, CHRD, CIAPIN1, CYREN, FZD4, GDF15, GHDC, GJC2, GMFG, KIF20B, LY6D, MCOLN1, NKX6-2, PAK6, PDZD7, PGAP1, PINK1, PLEKHG2, PRKRA, PSMC4, PTCH1, PTPRG, RAC1, RAD51, RAF1, RARA, RCVRN, REN, RFC3, RGS4, RPL4, RPS26, RUNX2, SFI1, SHMT2, SLC22A3, SLC2A2, SNAI1, SNCA, SPP1, SQSTM1, STX1A, SYN2, TAF1, TSG101, TSPO, WNT3A
Column: bt-30-1-98-supple2.xlsx-GO_BP-Unnamed_1261

Genes (56): AUNIP, BAD, BCAR1, BCL2, BNIP3, CAV2, CBX8, CCL20, CCL25, CD38, CD44, CDC16, CEP76, DEFB126, DUSP22, FOXN1, FZD6, GIT2, KIF14, LHX4, MAP3K7, NR4A3, OVOL3, PLA2G2F, PLSCR3, PNPT1, PTPRO, RAC2, RAD51C, RALB, RAN, RARB, REST, RFC4, RHEB, RPL5, RPS27, RPS27A, RUNX1, SALL4, SLAMF1, SLC22A2, SLC3A1, SMURF2, SNCA, SOCS1, SRC, STIL, STX3, SYP, THRA, THRB, TNFSF11, TWSG1, VAMP7, ZC3H8
Column: bt-30-1-98-supple2.xlsx-GO_BP-Unnamed_1262

Genes (54): ARHGAP11A, ATAT1, AVEN, BAG5, BCL11B, BDKRB2, BMP3, CCL21, CDC42BPB, CELSR1, CEMIP, CUEDC2, DIAPH3, EED, EIF3A, FBXO11, FOXN1, FZD7, KALRN, LHX9, PLPP1, PSMC5, PTPRS, RAD51B, RAF1, RANBP2, RAP1GDS1, RB1, RFC5, RIT2, RPS27A, RUNX1, SHC1, SIAH1, SLC22A4, SLC3A2, SOD1, SRD5A1, STX4, SYT1, TAL1, THRB, THY1, TNFSF11, TRIM27, TTBK1, TWIST1, UPF1, USP15, XCL1, XCL2, ZMIZ1, ZNF287, ZPR1
Column: bt-30-1-98-supple2.xlsx-GO_BP-Unnamed_1263

Genes (54): ACE2, ADAMTS9, ARHGEF11, AVPI1, BCL2L2, BRCA1, CBL, CCL22, CD47, CDC27, CHRNA10, CX3CL1, FBXW4, FRMD7, FZD8, IFT56, KLF10, MICAL2, MOK, MTMR2, NR1D1, NUP37, OPA3, PLPP3, PTAFR, PTPRZ1, RALB, RARS1, RASA1, RFNG, RFX3, RGS20, RIPK1, RMND5B, RPL7, RPS28, S100A1, SHCBP1L, SIX1, SLC22A5, SLC4A1, SLITRK2, SOD2, STXBP1, SYK, SYT4, TARBP2, TIAM1, TIGAR, TP63, TTBK1, TTC7A, TXK, WNK1
Column: bt-30-1-98-supple2.xlsx-GO_BP-Unnamed_1264

Genes (52): ACKR3, ADGRE3, AICDA, BCKDHA, BCR, BMP4, BRSK2, CACNG7, CAMK1D, CARTPT, CBLB, CCL23, CCNB1, CRADD, EDA2R, FOSL1, FZD9, KDM2B, LAMTOR3, NCOR1, PSMC6, PTCH1, PURB, RAD51D, RAP1A, RB1, RGP1, RGS2, RNF26, RPS29, S100A7, SAFB2, SDC4, SEMA6D, SHH, SIAH2, SKAP1, SKIL, SLC4A2, SLN, SOD3, SORL1, SREBF1, STXBP3, SYT5, TAC1, TBX1, TIA1, TIMP2, TSSK3, UBA52, USP3
Column: bt-30-1-98-supple2.xlsx-GO_BP-Unnamed_1265

Genes (56): ABCC8, ABHD6, ADAM17, AKR1C3, AOC3, BBOF1, BCL3, BMP2, C1QBP, CCL24, CD248, CDC34, CELSR1, CHTF18, CLIP1, CNTN2, GPR101, HERC2, IL21, ISG15, LOXL3, MAPKAP1, MICAL1, NEUROD4, NFKBID, NKX2-1, PEA15, PPP1R26, PROK2, PSMD1, PTEN, RAB11A, RALA, RAPGEF2, RBBP4, RGS3, RGS4, RPL7A, S100A8, SCPEP1, SHMT2, SLC2A11, SLC4A10, SLC5A1, SOCS1, SOS1, SOX2, SPX, SREBF2, TAC1, TBX20, TRPV4, UBB, UNC5A, VMP1, WNK3
Column: bt-30-1-98-supple2.xlsx-GO_BP-Unnamed_1266

Genes (56): ACTB, ADAMTSL2, ALOXE3, ARHGEF10, BOK, BST2, BTRC, CASS4, CAT, CBLN1, CCL25, CCNK, CHP2, CHRD, COL18A1, CTDSP1, DEK, ELOVL5, IKBKE, MAGI2, MAP3K7, MIF4GD, NKX2-1, NPS, PDE5A, PINK1, PSMD2, PTGDR, RALB, RAP1B, RBBP5, RBX1, RGS4, RMND5A, ROBO1, RPL8, RTN2, RTN4, RUNX3, S100A9, SEMA5A, SEMA7A, SHOX2, SLC5A2, SNAP25, SOX4, SPACA1, SRF, TAAR8, TACR2, TCF7L2, TLR2, TRIM46, UBC, WNK2, ZNF287
Column: bt-30-1-98-supple2.xlsx-GO_BP-Unnamed_1267

Genes (54): ATOH8, BANF1, BCKDHB, BMP5, BRAF, CCND1, CDH1, CLSPN, CRACR2A, CRIPTO, CTR9, CXCL6, DHX58, DYNLL1, FBXL17, GPRASP3, HYAL2, IFT20, MGAM, MICAL2, MRPS35, NCOA1, NR4A3, PAK5, PCDHGB4, PLEKHB1, PSMD3, PTGER1, PTH, RAB25, RAN, RAP2A, RBBP7, RHEB, RIT2, ROBO2, RPL9, S100A12, SEMA3E, SKP2, SLC5A3, SLIRP, SNCA, SORT1, SOX9, TAL1, TAS1R3, TBC1D4, TBX3, TLE1, TLR4, UBE2L3, VAMP1, WDR13
Column: bt-30-1-98-supple2.xlsx-GO_BP-Unnamed_1268

Genes (54): BCL2, BMP3, CAMK1D, CASS4, CXCL11, DCHS1, HDAC3, HNF1A, IFT140, IFT74, KCNE2, KIF18A, LAMTOR3, MEDAG, NCF1, NEUROG2, NFKBID, NR2E1, NUAK1, OR1A1, OVOL2, PPCDC, PPM1F, PRDX2, PSMD10, PTGER2, PTGFR, PTGS2, RANBP1, RAP2B, RBP1, RIT2, RNASEL, ROCK1, RPL10, S100A13, S100B, SNTA1, SOCS5, SOX10, SPAG9, SST, TARBP2, TAS1R2, TLE2, TNIP2, TNK1, TNKS, TNS3, TRPV4, UBE2V1, USP13, VAMP2, WNK4
Column: bt-30-1-98-supple2.xlsx-GO_BP-Unnamed_1269

Genes (53): AASDHPPT, AICDA, BAG6, BCL3, BMP6, C1QA, CBFB, CD151, CEP290, CHRD, CXCL5, DOK2, ENC1, EPPIN, GAREM1, GCC2, HAVCR2, HNF1B, KAT2B, KLF16, KLHL12, MKKS, PEA15, PHF14, PRAMEF1, PRUNE1, PSMD4, PTGER3, RARA, RARRES2, RBP2, REG1A, RINT1, RPL11, SAA1, SELE, SERPINB12, SLC39A10, SP1, SPG7, SPINK1, SRGAP3, SSTR1, TAS1R1, TCF3, TEC, TLE3, TRADD, UBTF, USP46, VAMP7, VPS52, WNK3
Column: bt-30-1-98-supple2.xlsx-GO_BP-Unnamed_1270

Genes (54): AAAS, ARTN, ATXN1, AVPI1, BAD, BMI1, BMP1, BMP7, BRCC3, CBFB, CD248, CDK5R1, CEP135, FUZ, GUF1, IFITM1, KCNK15, KDM4A, KMT2C, MIF4GD, MTSS1, MVB12B, NRIP1, OR1D5, PRAMEF2, PSMD5, PTH1R, RASA1, RB1, RBP4, RCN3, RDX, RELA, RPL12, RPL26, S1PR4, SAA2, SEMG1, SGSM2, SOCS1, SPARC, SPP1, SRI, SSTR2, SYN1, TEK, TLE4, TNF, UBASH3B, UCN, URI1, WNK2, XCL1, ZEB1
Column: bt-30-1-98-supple2.xlsx-GO_BP-Unnamed_1271

Genes (54): ABCE1, BCL6, BGLAP, BMP4, CAMK1D, CD177, CDC123, CFB, CNOT6, CROCC, CX3CL1, DDX39B, DUOXA1, GCM1, IRS2, JPH3, KCNAB2, KDM5A, KEAP1, NR1H2, NR2E1, OR1E1, OR5AC2, PERP, PTEN, PTH, RABGAP1L, RAPGEF2, RB1, RDH5, REG1A, REST, RIPK1, RPL13, RPS3, SINHCAF, SKP1, SLC11A1, SLC5A4, SMAP1, SOCS1, SPG11, SPI1, SRC, SRP9, SSTR3, STBD1, SYN2, TCF12, TCF7L2, TFAP4, TNR, TRADD, USP9X
Column: bt-30-1-98-supple2.xlsx-GO_BP-Unnamed_1272

Genes (54): AHRR, ARHGAP44, ARMC9, BAG1, BMP8B, BTK, CAPN2, CBFA2T2, CBL, CCNF, CDK1, DGKZ, EDA2R, EEFSEC, ESPL1, GPR61, NIBAN2, OR11H1, PDE5A, PINK1, PLA2G7, PRDM12, PSMD7, PTGER4, RAC1, RBBP4, RENBP, RET, RIPK1, ROCK1, RPL15, RPS7, RTN4, SAA4, SCP2, SDC1, SEMG2, SLC5A5, SPHK1, SPP1, SRI, SRP19, SSTR4, SYP, TCN1, TFR2, TNF, TNFSF10, TOP2B, TRIM27, UBE2Z, ULK2, USF1, YBX3
Column: bt-30-1-98-supple2.xlsx-GO_BP-Unnamed_1273

Genes (51): ARID1B, BECN1, BICD1, BIRC7, BMPR1A, BRCA1, BTK, BTN1A1, CBLN1, CD74, CDC16, CEP57, CFAP43, CRADD, DGKE, FADD, HRH4, IQSEC1, NEURL1, OR1E2, PAK5, PSMD8, PTGFR, RAC3, RBBP7, REST, RFX3, RINT1, ROCK1, ROS1, RPL17, RPS27A, SDC2, SERPINB4, SHANK3, SKP2, SLC6A1, SMC1A, SRC, SRP54, SSTR5, ST8SIA1, SYPL1, TGFA, TNP1, TP73, UBE3B, USF2, VSIR, WNK3, ZEB2
Column: bt-30-1-98-supple2.xlsx-GO_BP-Unnamed_1274

Genes (53): ACTN1, ADCK1, ARHGAP25, BCL11B, BID, BMP5, BMPR2, BRAF, BRD2, C3, CAMK1, DGKD, HCN2, HYAL2, LHX3, MRTFB, NOD2, NOS1AP, OR4K15, PGLYRP1, PLXNA4, PPP1R11, PROK2, PSMD6, PTGFR, PTGIR, RAF1, RBBP8, RGS2, RIOK3, RLBP1, RPL18, RPL3, RYK, SCN9A, SCYL3, SDC4, SEMA3E, SLC6A2, SRD5A1, SRMS, SYT1, TCTA, TGFB1, TNFSF10, TP53, TRPV4, UBE2Z, ULBP3, USP9Y, VDR, ZFP36L1, ZPR1
Column: bt-30-1-98-supple2.xlsx-GO_BP-Unnamed_1275

Genes (54): ADAM9, ADGRB1, AHRR, ANXA8, ARID1A, BCR, BDNF, BRSK2, CD3E, CEACAM1, CLTRN, CTNNAL1, DYNLT1, FAM3A, LMO4, MAGI2, MAP2K4, MUL1, NAE1, OR1G1, OR8J3, PAK5, PHACTR4, PRAMEF22, PRDX2, PREX2, PTGIS, RAB11FIP3, RAG1, RASAL3, RBL1, RGS11, RGS4, RNF4, ROBO1, RPL18A, RPL3L, SDCBP, SEMA3E, SENP2, SLC6A3, SLURP1, SRI, SRP72, SSTR4, STAR, SYDE1, SYT4, TGFB2, TNFSF15, TPR, TRPC4, URI1, VEGFA
Column: bt-30-1-98-supple2.xlsx-GO_BP-Unnamed_1276

Genes (50): ADAM19, ADAM9, AP3B1, ARID1B, BRCA1, CAPRIN2, CCL1, CCNA2, CCND1, CCP110, CEP63, CORO1B, CXCL12, DOCK4, EOMES, MTA3, NEXN, NR2C1, OR8J2, PPP4R1, PRAMEF15, RAP1A, RBL2, RGS9, RHEB, RIPK2, RNASEH2B, RNF8, ROCK1, RPL19, RPL4, RPS6KB1, S100A14, S100A4, SCYL3, SETMAR, SIX1, SLC25A19, SLC6A4, SLPI, STAC, STAT1, SYT5, TEC, TGFB3, TMBIM6, TRPC5, UBE2O, VHL, WDR1
Column: bt-30-1-98-supple2.xlsx-GO_BP-Unnamed_1277

Genes (53): ABHD6, BCL2, BDKRB1, BMP6, BOC, CASP8AP2, CCL2, CCNA1, CCND1, CEMIP, DCPH1, DDRGK1, DLK1, DNAJC1, EFHD1, ELMO2, ELOVL5, FADD, FZD4, HDAC9, LEFTY2, MAVS, MED12, MRTFB, MYRF, OR3A3, PSMD9, PTH, RAP2A, RIPK2, RIT2, RORA, RPL14, RPL21, RPL5, S100A7, SCIN, SIX3, SLC6A6, SLK, SMARCC1, SREBF1, STAT3, STAT6, STIM1, TBXT, TF, TMBIM6, TNFSF14, TRAF6, TRPC6, TSLP, VIPAS39
Column: bt-30-1-98-supple2.xlsx-GO_BP-Unnamed_1278

Genes (51): ACTN2, APOBEC3G, CCL3, CCNB1, CDC42, CEP70, DDRGK1, DEGS1, ERI1, FRMPD4, MAP3K13, MAVS, MTMR9, NAPA, NAPB, OPN1LW, PIAS1, PMFBP1, PSMD10, PTGS2, PTH, RARA, RELA, RLN2, ROS1, RPL22, RPTOR, RRAD, S100A8, SFRP1, SKI, SLC6A7, SLC9A1, SRF, STAT5A, STK3, STXBP3, TAC1, TFAP2B, TFE3, TGFBR1, TIPE2, TM2D1, TNFRSF10B, TNFSF9, TNN, TRPS1, TSC1, VANGL2, WAS, ZNF536
Column: bt-30-1-98-supple2.xlsx-GO_BP-Unnamed_1279

Genes (51): AASDHPPT, ABCC8, ADAM23, BCL2, BCL3, BLOC1S5, BMP2, BMP7, BRAF, C5AR1, CASP2, CCL3L1, CELF6, DDI2, FGF18, GPSM3, HDAC4, MCPH1, MLST8, OBSCN, OR52P1, PCLAF, PDXK, PELI2, PTAFR, RARB, REN, RGS11, RPA1, RPL23A, RPL7, RPTOR, S100A9, SCARF1, SLC24A3, SLC6A8, SMPD1, STAT5B, STK4, SUMO2, TACR2, TFF2, TFRC, TGFBR2, TIMELESS, TNFRSF10A, TSGA10, WNT1, ZFAND2A, ZNF398, ZNF804A
Column: bt-30-1-98-supple2.xlsx-GO_BP-Unnamed_1280

Genes (51): ADAM15, ADGRV1, ARHGEF2, BCL6, BMP8B, CAV1, CAV3, CCL4, CELF5, CHP2, EIF4A3, FGF17, GJC2, GPHRA, KLF5, LRSAM1, MRTFA, MTSS1, NDRG4, NLRX1, NRP1, NUF2, OR51G2, PHOX2B, PRDM14, PTCH1, PTGS2, RARG, RDX, RET, RGS9, RORA, RPA2, RPL24, RPL7A, RTN2, S100A12, SFRP2, SNCA, SRCIN1, SST, STK11, SURF1, TFR2, TGFB1, THBS1, TSC1, TULP1, WNT2, ZFP36L2, ZNF398
Column: bt-30-1-98-supple2.xlsx-GO_BP-Unnamed_1281

Genes (51): ABCC8, ADAM9, AGAP9, ANGEL2, B9D2, BMPR1B, CASP3, CCL5, CCND2, CKAP5, DCLK1, DTNBP1, EBF4, FGF16, IP6K1, LY6D, MAP3K7, MCTP1, MRTFA, MYO1G, OR51E2, PSMD11, PTEN, PTH1R, RARRES2, RORC, RPA3, RPL26, RPL8, RUNX2, RYR2, S100A13, SEC13, SKP2, SLC6A9, SOD1, SSTR1, STC1, SYNGAP1, TGFB1, TGFB2, TGIF2, THBS4, TNFRSF11A, TRAPPC11, TRIM27, TSG101, TULP3, UPF1, VAMP2, WNT5A
Column: bt-30-1-98-supple2.xlsx-GO_BP-Unnamed_1282

Genes (53): ARHGEF5, BCL2L1, BCL9, BIRC6, BST2, BTRC, CAMK1G, CAPN15, CCL7, CD164, CNTN2, CUL7, EBF4, GPRASP3, IQGAP1, JPH3, KIAA0319, KIF13A, LGI1, OR4P4, PROK2, PTH2R, QRFPR, RB1, RGS2, RNF25, RPE, RPL27, RPL5, RPL9, RUNX2, S100A1, S100B, SELE, SLA, SLC6A11, SNAI2, SOCS2, SORL1, SPSB3, SSTR2, STK11, TAP1, TEX101, TGFB2, TGFB3, THPO, TNFRSF10B, TNFSF11, TTF1, TWIST1, WNT6, ZFAT
Column: bt-30-1-98-supple2.xlsx-GO_BP-Unnamed_1283

Genes (53): ARHGAP9, ARHGEF11, BCR, BTC, CACNG7, CALCOCO1, CCL8, CCND3, CCR2, CFLAR, DDRGK1, IFT88, IL33, LRIG2, NUP85, OR4C15, OVOL3, PLEKHG5, PROK1, PSMD12, PTGER4, RFC1, RGS3, RPA1, RPE65, RPL10, RPL30, S100A8, SAA1, SELL, SLAMF1, SLC12A5, SLC25A12, SLC6A12, SMAP1, SOCS2, SORL1, SOX2, SSTR3, STXBP1, TAP2, TBL1X, TEKT1, TGFB3, TGFBR2, TIAM1, TNFRSF10A, TNFRSF14, TNFSF11, TRAPPC2, VAPA, WNT7A, ZFAT
Column: bt-30-1-98-supple2.xlsx-GO_BP-Unnamed_1284

Genes (49): ADAM17, ADGRA1, AKTIP, ARHGEF17, ATAD5, BDH1, CALCOCO1, CAMK2A, CCL11, CCNK, CDHR1, CFLAR, CHD8, CRPPA, FIG4, GRAMD1B, HDAC3, HIRA, HNF1A, JAM3, LEFTY2, MARCKSL1, PSMD13, PTK2, RBBP5, RFC2, RGS4, RIPK2, ROBO1, RPA2, RPL11, RPL27A, RUNX1, SAA1, SALL1, SEL1L, SELP, SLC6A13, SMO, SOX2, SOX9, STXBP3, TBX5, THBS1, TIMP2, USP14, WASL, WNT10B, ZFP36L1
Column: bt-30-1-98-supple2.xlsx-GO_BP-Unnamed_1285

Genes (53): ACTB, APLN, ATXN2, BOK, C1QBP, CCL13, CCNE1, CDK1, CDK13, CHD8, DLG5, FADD, FGF18, GCFC2, HYAL3, KAT2B, MCHR2, MOSMO, OR4A5, PRAMEF1, PSME1, PTPN2, RBM26, RFC3, RGS18, RHOJ, RND2, RNF10, ROBO2, RPA3, RPL12, RPL26, RPL28, RRM1, SCT, SELPLG, SETD6, SLC7A1, SMPD1, SPINK1, STAR, SULT1A3, TAF9, TBX3, TERT, THBS1, THBS4, TP63, TRPV4, TWIST1, USP6, WDR35, WNT11
Column: bt-30-1-98-supple2.xlsx-GO_BP-Unnamed_1286

Genes (54): ARAP3, ARHGEF7, BSG, CASR, CCAR2, CCL1, CCL14, CCNF, CDK5R1, DISP3, ELMO1, FOXL2, HNF1A, IQGAP1, MAFB, MOB2, MPDZ, NME5, OR4A16, PRAMEF2, PSME2, RBM4, RFC4, RIT2, RNASET2, ROCK1, RPL13, RPL29, RPL3, RPS3, RRM2, RUNX3, S100A14, SCN1A, SEMA3F, SLC7A2, SNAI1, SNX16, SRC, STAT1, STRADA, TAOK1, TARBP2, TF, THPO, TIAM1, TLR1, TMBIM6, TNFSF4, TNIP3, TNRC6C, UBB, USP2, WT1
Column: bt-30-1-98-supple2.xlsx-GO_BP-Unnamed_1287

Genes (51): ABCC8, AVPI1, BMP4, BNIP1, BRAF, CCL15, CCL2, CCND1, CEMIP, GDPD5, GRHL3, HNF1B, KIAA0753, KISS1R, NOG, NR1H4, NR1I2, NRP1, OR4A15, PIRT, PTCH2, RFC5, ROPN1L, RORA, RPL15, RPL31, RPL3L, RPS7, RTP4, RUNX3, RXRA, SAPCD2, SCN1B, SEMA6A, SEMG1, SIGLEC5, SLC8A2, SPG7, STAT3, TERT, TGFB1, THY1, TIMP1, TLR3, TNFRSF4, TXNDC16, UBE2V2, USP10, VNN1, WDR76, XBP1
Column: bt-30-1-98-supple2.xlsx-GO_BP-Unnamed_1288

Genes (54): ABHD6, ACSM3, ACVR1, BCL2, BCL6, CCKAR, CCL16, CCL3, FARP2, FBXO38, GPR174, KLF10, LAMTOR3, MBD3L2B, MTMR2, NCOA1, NKX3-2, NR4A3, OR10W1, PREX1, RAP2C, RFPL1, RPL17, RPL32, RPL5, RPS27A, RPS3, RPS6KA5, SCN2A, SEMG2, SGK1, SLC7A4, SNCB, SPATA9, SPINK1, SSTR4, STAT5A, SYNGAP1, TAOK1, TCF7, TCF7L2, TFCP2, THBS1, THOC1, TIMP2, TINAGL1, TLR4, TNFRSF18, UCHL1, USP8, VAMP2, VANGL2, WNK2, YES1
Column: bt-30-1-98-supple2.xlsx-GO_BP-Unnamed_1289

Genes (49): ACTN2, ACTN3, ADGRE3, APLN, ARRDC3, BMP5, C1QBP, CBFB, CCL17, CCL3L1, CCNG1, CEP350, CFLAR, CLEC3B, EDA2R, FNIP2, ITSN1, NUMBL, PBLD, PTEN, PTPRC, PTPRN, RBSN, REG1A, RGN, RGS2, RPL18, RPL34, RPS6KB1, RRAS, SCN2B, SLC8A1, SNCA, SPATA16, SPINK2, STAT2, STAT5B, STMN4, SYK, TCF21, TCF7L2, TGFB1, THRSP, TIMP3, TMIGD3, TXN, UCN, YY1, ZC3H12A
Column: bt-30-1-98-supple2.xlsx-GO_BP-Unnamed_1290

Genes (52): ACTA1, ACTB, BDKRB2, BICDL1, BNIP2, BTK, BYSL, C17orf75, CCK, CCL18, CCL4, CCNG2, CPNE1, FCHSD2, GOLPH3, ICAM5, IL36R, MSMO1, MTA1, NDEL1, NKX3-2, NUMB, NUP214, OR2AE1, PPP1R9B, PRAMEF14, PRDX2, PROK2, PTGER4, PTGS2, RELA, RPL10, RPL18A, RPL35A, RPS19, SCN3A, SHC1, SLC6A4, SLC8A3, SOCS1, SPINT1, STAT3, STAT6, TBXT, THY1, TLN1, TNF, TSSK1B, UGT8, WDR48, YWHAH, ZPR1
Column: bt-30-1-98-supple2.xlsx-GO_BP-Unnamed_1291

Genes (50): ALPK1, BNIP3, CAMK2B, CCL19, CCL5, CDK5R1, CLK4, DDX18, DPF2, EBF2, FOXH1, GPR65, IMMP2L, IQGAP1, LATS1, NEK4, OR4F16, PDE5A, PDLIM7, PRAMEF22, PTPRN, RHEB, RHOBTB1, ROBO1, RPL11, RPL19, RPL37, RRAS, RYK, SC5D, SCN4A, SEC62, SFPQ, SH3RF1, SLC9A1, SMOC2, SOCS1, SPP2, STC1, STIM2, TAC1, TEK, TIA1, TLR1, TMBIM6, TMEM250, TNFAIP3, TYMS, USH2A, ZFX
Column: bt-30-1-98-supple2.xlsx-GO_BP-Unnamed_1292

Genes (51): ADAM17, ASAP2, BTRC, C1QBP, CAMK4, CCL20, CCL7, CCNA2, CCNH, CLRN1, DYNLL1, ELL3, GALR3, GPAM, GPR37L1, ITM2C, NRP2, PDE5A, PLA2G6, PRAMEF15, PTN, PTX3, REST, RING1, ROCK1, RPL12, RPL21, RPL37A, RREB1, S100A4, SBK2, SCD, SCN4B, SCYL1, SLC9A2, SOD1, SPOCK1, SRSF1, STK3, STX4, TEK, TERT, TLR2, TMEM67, TMSB4X, TNFRSF1A, TP53INP2, TYROBP, VSIR, WASHC5, ZIC1
Column: bt-30-1-98-supple2.xlsx-GO_BP-Unnamed_1293

Genes (49): ADGRG7, ARHGEF7, AVPI1, BMP6, BRSK2, CACNA1H, CBLN1, CCL21, CCL8, CDC20, CEACAM1, CNOT9, DEFB109B, GORASP1, H2BC11, IRS2, KLF4, KLF9, KLHL15, NRP1, PTGS2, QSOX1, RET, ROS1, RPL22, RPL23A, RPL38, RPRD1B, RYR2, S100A7, SCN5A, SF3A2, SLC9A3, SOD2, SRC, SRSF2, STK4, STXBP1, TFAP2B, TLR3, TLR4, TNF, TNFRSF1B, TP53, TSSK6, UBA52, USP28, VASP, ZIC2
Column: bt-30-1-98-supple2.xlsx-GO_BP-Unnamed_1294

Genes (50): ARHGAP44, BCL6, BDNF, BMP7, BNIP3L, BRCA1, BRIP1, C3, CBL, CCL11, CCL22, CCNB1, CD84, GPAM, KLHL13, LIMD1, MKKS, NREP, PTPN2, RFX3, RGS5, RPL23A, RPL24, RPL39, RPL5, S100A8, SCN7A, SCP2, SEMA4A, SERPINB7, SERPING1, SHH, SLC9A5, SRSF3, STK10, STXBP3, TACR3, TERF2, TFAP2C, TIMELESS, TLR4, TMEM259, TNP1, TP53INP2, TSN, UBB, VCAM1, ZIC3, ZKSCAN3, ZNF71
Column: bt-30-1-98-supple2.xlsx-GO_BP-Unnamed_1295

Genes (51): ACTG1, AIFM1, BCL10, BHMT, BMPR1A, CCL13, CCL23, CCN6, CHD8, COPS2, DGKZ, FOXH1, IQSEC1, KATNAL1, MRPL23, NCOA5, NDRG2, OR6N2, OVOL2, RAB17, RGS2, RNF2, RPL11, RPL38, RPL41, RPRD1B, S100A1, S100A9, SCN8A, SFRP1, SLC10A1, SMAP2, SON, STK11, SULT1A3, TAF1, TERT, TFR2, TICRR, TLR5, TNP2, TRADD, TRIM21, TRPC1, TSNAX, UBC, ULBP2, USP9X, VAMP8, VCL, ZNF711
Column: bt-30-1-98-supple2.xlsx-GO_BP-Unnamed_1296

Genes (51): ARHGAP25, BCS1L, BIRC6, BMPR1B, BSG, CCL14, CCL24, CCN5, CCND2, CNBP, CRTC3, DERL3, DGKE, FAM110C, HYAL2, KALRN, KNSTRN, MND1, OR6K2, PHOX2B, PICALM, PTPN1, PTPN3, RGS4, RNF4, RPL24, RPL36A, RPLP1, S100A12, S100A9, SCN9A, SERPING1, SLC10A2, SNX3, SORL1, SRR, SRSF4, ST14, STYX, TAF7, TFPI, TGFB1I1, TMF1, TP53, TRIP11, TRPC3, UBE2B, ULBP1, VEGFA, ZNF462, ZNF71
Column: bt-30-1-98-supple2.xlsx-GO_BP-Unnamed_1297

Genes (49): ABCC8, ACVR1, B4GALT6, BST1, CAPZB, CCL15, CCL25, CCN4, CDK5R2, DGAT1, DGKD, GADD45GIP1, HORMAD1, KLF5, KMT2C, NDFIP1, OR2T7, OVOL2, PTPN2, PTPN6, RHEB, RINT1, RIPK1, RNF185, RPL26, RPLP0, RPS2, S100A13, S100B, SCN10A, SDHA, SFRP2, SLC11A1, SLIT3, SOS1, SRSF5, STAT3, TBC1D15, TGFA, TGFB2, TLR5, TMSB4X, TP73, TRPC4, UBE2D1, VEGFC, WASF1, WDR1, ZNF24
Column: bt-30-1-98-supple2.xlsx-GO_BP-Unnamed_1298

Genes (50): AAAS, B4GALT5, BAK1, BMPR2, C5AR1, CCL16, CCND3, CDC42, CDK5R1, CEACAM1, CLEC3B, CXCL6, EZR, FZD1, HGS, HSPA13, LMF1, MAP3K7, MIDN, MIIP, MYCBPAP, OR2L5, PRC1, PTK2, RAB27A, RGS8, RHBDF1, RIT2, RPL27, RPLP1, RPS3, S100B, SAA1, SDHB, SLC12A1, SNX4, SOS2, SRSF6, TGFB1, TH, TNFSF14, TPD52L1, TRIB3, TRPC5, TSPAN6, UBE2D3, VAMP2, XCL2, ZNF462, ZSCAN21
Column: bt-30-1-98-supple2.xlsx-GO_BP-Unnamed_1299

Genes (50): AURKA, BCL6, BMI1, C1QA, C3, CASP8, CCL17, CXCL11, CXCR5, FIGNL1, FZD4, GBF1, HEG1, HMGA2, KMT2C, LACRT, LDB1, LGR5, MZF1, NEMF, OR2G3, PKMYT1, POLD4, PTPN6, RAF1, RPA1, RPL30, RPLP2, RPS5, RPS7, SAA1, SCP2, SERPINB3, SLC12A2, SNAI2, SOX2, SRSF7, SYK, TAOK2, TAT, TBXT, TGFB1I1, THY1, TNF, TNFSF13, TRPC6, UBE2I, UMODL1, VIM, WNT3A
Column: bt-30-1-98-supple2.xlsx-GO_BP-Unnamed_1300

Genes (51): ACTA2, ADAM17, AIF1L, ARHGAP11B, ARHGEF7, BAK1, BDKRB1, CCL18, CCNE1, CDK11A, CXCL5, GALP, KIDINS220, KLF10, OR2G2, OXCT2, P2RY12, PTPN11, RPA2, RPL27A, RPS10, RPS2, SCD, SCT, SERPINB3, SLC12A3, SLIT2, SMARCA2, SOCS3, SOX17, SOX4, STYX, SUMO1, TAC1, TBX1, TGFB2, TGIF2, TNF, TNFAIP2, TNFSF12, TNFSF14, TRAF2, TRPM2, UBXN11, UNC119, USP42, VLDLR, WIZ, XPO4, ZBP1, ZNF76
Column: bt-30-1-98-supple2.xlsx-GO_BP-Unnamed_1301

Genes (50): ACVR1B, ADAM17, BOK, BST2, BUB3, CAV1, CCAR2, CCL1, CCL19, CEACAM1, COLEC12, CT45A2, DDRGK1, DNAL1, GPRC5A, HAMP, KALRN, LHX2, MAVS, MID1IP1, NIBAN2, OR2C3, PLOD3, PPP1R1B, RAN, RBKS, RPA3, RPL28, RPS14, RPS27A, RPS3, SAV1, SCN1B, SFTPD, SIL1, SLC12A4, TAF7, TBXA2R, TGFB3, TIAM1, TNFAIP3, TNFSF13, TNFSF9, TRAF6, TSC1, UBP1, VNN1, VTN, XCL1, ZNF143
Column: bt-30-1-98-supple2.xlsx-GO_BP-Unnamed_1302

Genes (51): ACTN3, ADAM17, ADAM9, ARID5B, ATP6V0E1, AURKB, BCR, C1QB, CAMK2A, CAV2, CCL2, CCL20, CEACAM1, CPNE6, CTAGE9, CX3CL1, DRGX, G6PC2, KLF9, MAP3K14, MAP3K7, MCCC2, MYRF, OR5V1, PIAS2, PPP1R3G, RAB27A, RARA, RILP, RNF6, RPL29, RPS15, RPS3A, RPTOR, RRAS, SCGB1A1, SCT, SLC13A1, SLC46A2, SMARCD3, SOX9, TGFBR1, TJP1, TNFAIP6, TNFSF9, TRPC5, TST, U2AF1, USP8, ZBTB16, ZEB1
Column: bt-30-1-98-supple2.xlsx-GO_BP-Unnamed_1303

Genes (51): ACP4, ACVR1, ADAM9, AKTIP, ANTXR1, BDKRB2, CASP3, CCL1, CCL21, CCL3, FN3K, GRHL3, HIP1R, LATS1, NALF1, NDEL1, NR1H2, OR2B2, OR6A2, PLEKHG5, PTK6, PTPRC, RAB11A, RAC1, RARB, RASAL3, RPL24, RPL31, RPS19, RPS4X, SCT, SDC1, SGCE, SGK1, SLC15A1, SMAP1, SMO, SOX10, TACR3, TAF1, TAL1, TBX18, TCF21, TGFBR2, TLE1, TMEM129, TNFRSF1A, TNFRSF1B, TRPC6, WEE1, ZNF148
Column: bt-30-1-98-supple2.xlsx-GO_BP-Unnamed_1304

Genes (50): ACOT1, ALPK3, ATG3, BCL10, C1QC, C5, CAMK2B, CCL1, CCL2, CCL22, CCL4, CCNT1, CREB3L1, CRIPTO, CXCL12, DAGLA, DNLZ, DYNLRB2, NHERF1, NKX3-2, OR12D3, POLR1B, PTTG1, RAF1, RARG, RGS20, RIPK2, ROBO1, RPL26, RPL32, RPS23, RPS4Y1, RYK, SIPA1, SLC15A2, SLC4A5, SOCS3, SOX11, TAF1, TAF9, TARBP2, TEKT3, TGFBR3, TLE2, TMEM67, TNFRSF14, TNFRSF1B, USP4, VDR, ZBTB17
Column: bt-30-1-98-supple2.xlsx-GO_BP-Unnamed_1305

Genes (49): ACOT6, ACTA2, AP3D1, BDNF, C1R, CCL23, CCL3, CCL5, CNOT9, CRIPTO3, DYNLRB1, FADD, KLF5, NAF1, NETO1, NRXN3, PLPP1, PRDM1, PTK7, RB1, RIPK2, ROBO2, RPL34, RPS27, RPS3, RPS5, SHC1, SKI, SLC16A1, SLC35E2B, SLC46A2, SOD2, SP100, SPAG9, TAF10, TBX1, THBD, TLE3, TPD52, TTK, TXNDC2, UCN2, UNC93B1, USP10, VARS1, VEGFA, VEZF1, WNT1, ZDHHC6
Column: bt-30-1-98-supple2.xlsx-GO_BP-Unnamed_1306

Genes (50): ARID4A, ATP6V1E2, BARD1, BICD1, BLMH, BMP2, C3, C5AR1, CAMK2D, CCL11, CCL24, CCL3L1, FADD, FAM111A, FOXL2, IL36R, MAP3K7, MKKS, MTMR4, NPFF, PLAA, PTPRC, RAN, ROCK1, RPL35A, RPS27A, RPS6, RPS6KA1, S100A7, SBK2, SCG5, SLC15A5, SLC16A2, SMC3, SOS1, SPSB4, TAOK1, TBX1, TEK, TEKT1, THBS1, TLE4, TP53BP1, VHL, WARS1, WNT2, WNT3A, ZNF175, ZNF541, ZNF622
Column: bt-30-1-98-supple2.xlsx-GO_BP-Unnamed_1307

Genes (50): ADAMTS12, BAX, BID, BOD1, C1S, CCL19, CCL4, CCNT2, CCR2, CNTN2, DRC9, DSCAML1, EZR, FASTKD4, FGF18, GPATCH3, HIVEP3, IL21, JAM3, LATS1, LMLN, LRRC7, NRXN1, PDE8B, PIAS2, PICALM, PINK1, PPP1R11, PTPRN, RORA, RPL36AL, RPS28, RPS6KA2, RPS7, S100A12, SGTA, SHH, SLC17A1, SNAP23, SOX2, SRC, TBXA2R, TFAP2B, THY1, TLR2, TRAF2, TWIST1, WNT3, WT1, ZP3
Column: bt-30-1-98-supple2.xlsx-GO_BP-Unnamed_1308

Genes (52): ACD, AKR1C3, ALDH8A1, BRCA1, CCL21, CCL24, CCL25, CCL5, CCNB2, CHMP4C, CLDN1, CNOT9, CRIPTO, ESPN, FZD4, GPRC5A, GPSM3, HNF1B, HS6ST1, IQGAP1, KDM5A, MAP3K12, NGB, NR2E1, PTPRN2, RARA, RORB, RPL37, RPS6KA3, RPS8, RRM1, SAA1, SEMA6A, SERPINA7, SF1, SHISA7, SIGLEC10, SIGLEC5, SLC34A1, SOX4, SRGAP2B, STRIP2, TFAP4, TIMP2, TLR10, TP73, TRAF6, TXN, VLDLR, VPS16, WNT5A, ZMYND15
Column: bt-30-1-98-supple2.xlsx-GO_BP-Unnamed_1309

Genes (50): BARD1, BID, BOK, BRAF, C2, C3AR1, CAMK2G, CBFA2T2, CCL7, CCNE2, DRC7, FZD9, GORASP1, MARCO, NLRC4, NME5, NR2F1, NRP1, PRDX2, PTK2, RARB, RBL1, RORC, RP1L1, RPL37A, RPS6KB1, RPS9, RRM2, RTN4R, SAG, SEC14L1, SHISA9, SIGLEC12, SLC18A1, SMURF2, STARD13, TBL1X, TCF7L2, TIMP3, TMF1, TNFRSF18, TRIM41, TRPV1, TWF1, TYROBP, UBE2L6, URAD, WNT6, XCL1, ZXDA
Column: bt-30-1-98-supple2.xlsx-GO_BP-Unnamed_1310

Genes (49): ADGRB1, ATXN3L, BAX, C1QA, C1QBP, C3, CCL8, CREB3L1, CREG1, CTDP1, CX3CL1, CXCL11, DNASE2B, ELOC, FNIP2, HGS, MAP3K6, MFRP, NR2F2, NTN1, PRDM2, RAB34, RARG, RHBDD1, RPL38, RPS10, RPS15A, RPS6KA1, RS1, S1PR4, SELE, SERPINB3, SHARPIN, SHH, SHMT1, SLC18A2, SOCS2, SOX9, SRPK2, TEC, TNFSF18, TNS3, TRH, TRPV4, UBA52, WFS1, WNK1, WNT7A, ZEB1
Column: bt-30-1-98-supple2.xlsx-GO_BP-Unnamed_1311

Genes (49): ACVR1, ACVR1B, BBS1, BIK, BMP4, BTK, CCL11, CEACAM1, CFLAR, CLIP1, CTAGE1, HSP90B1, HVCN1, IL18RAP, JCAD, MAP4K4, MAPKAPK2, MTUS1, NEURL1, NKX2-1, NSD2, P2RY12, PAX8, PIP5K1A, PPP1R11, RB1, RGS11, RPL39, RPS11, RRM1, RTP3, SDCBP, SEH1L, SELENOK, SELP, SHMT2, SLC18A3, SOX10, TEK, TFF1, TNF, TRPC4, UBB, UNC119, WNT7B, XCL1, ZFP36L1, ZNF350, ZNF830
Column: bt-30-1-98-supple2.xlsx-GO_BP-Unnamed_1312

Genes (49): ARID4A, ARRDC1, BBS2, BCL11B, BUB1B, CAPN3, CASP3, CCL1, CCL13, CD3E, CREB3L2, CX3CL1, CXCL12, FZD5, IL36R, NELFA, PHLDB2, PICK1, PLA2G10, PROM1, RBM25, RBM3, RGS9, RPL41, RPS12, RPS6KA3, RRM2, RXRA, SDCBP, SEMG1, SH3RF1, SLC19A1, SLFN11, SOX11, SRGAP1, STAR, TDO2, TESK1, TFPI, TLE1, TNFAIP3, TRAF2, TRPM2, UBC, USP6, USP8, UTF1, WNK4, WNT8A
Column: bt-30-1-98-supple2.xlsx-GO_BP-Unnamed_1313

Genes (50): ACOX2, ACTC1, ACTN2, ALS2, ARHGEF7, BRPF1, CCL14, CCL2, DGKI, EMILIN3, GPATCH3, HAND2, HIVEP3, IL18R1, IPPK, JAM3, KREMEN1, MTMR4, PTK6, PYGL, RDX, RECK, RGN, RPL36A, RPS13, RPS19, RTKN, RYR1, SDC1, SEMG2, SIX1, SLC20A1, SNX6, SOCS6, SOX15, STAT1, SUMO1, TBC1D15, TFAP2B, TFAP4, TGFB1, TLE2, TNFAIP6, TRAF3, TSG101, UBE2D1, UBE2O, WNK3, WNT5A, WNT8B
Column: bt-30-1-98-supple2.xlsx-GO_BP-Unnamed_1314

Genes (48): ADGRV1, AIFM1, AXIN1, C5, CCL15, CCL3, CHP2, CLIP1, ESPN, GALR2, HACE1, IQGAP1, KDM5A, LATS1, LMF1, MMP20, NEK9, NLRP12, NR2F2, ONECUT2, PRDX2, PTPN1, RAD54L, REL, RPLP0, RPS14, RREB1, RTP4, RYR3, SDC4, SEMA5A, SIX3, SLC20A2, SP1, STAT3, TFAP4, TGFB1I1, TLE3, TNR, TP53INP2, TRAF6, UBE2I, UCP1, VNN1, WDR77, WNK2, WNT10B, ZNF335
Column: bt-30-1-98-supple2.xlsx-GO_BP-Unnamed_1315

Genes (49): ATP6V0D1, AXIN2, C3, C3AR1, CCL16, CCL3L1, CD84, CHMP7, DTNBP1, GPSM3, HCAR3, IFT22, MAPK12, MYADM, NOD2, PCTP, PSTPIP1, PTK7, PTPN2, RABEP1, RBL1, REG1A, RGL2, RPLP1, RPS15, RYK, S100A10, SDCBP, SEC13, SKI, SLC25A1, SLC4A7, SLX4, SPARC, SPHK1, ST6GAL1, STAT5B, TAS1R3, TFPI, TGFA, TGFB2, TLE4, TMBIM6, TNIP2, TRIP12, TTN, UBE2L3, UCP2, WNT11
Column: bt-30-1-98-supple2.xlsx-GO_BP-Unnamed_1316

Genes (48): ACTN3, ANKRD27, ARHGEF1, ARHGEF2, ARV1, ATXN2, BAP1, BBS4, BDNF, BMP2, C4A, CCK, CCL17, CCL2, CCL4, CLDN12, CNOT9, CXCL12, DDX39B, DMRTA2, GGH, IFIH1, IGSF9, MVB12A, MYOT, NCF1, OR1A1, PRDM15, RABGGTA, RELA, RPLP2, RPS15A, SLCO2A1, SPINT1, SPIRE2, SPTBN4, STK3, TEK, TGFB1, TGFB3, TLR3, TRH, TTR, UBE2N, UCP3, WNT2B, WT1, ZNF350
Column: bt-30-1-98-supple2.xlsx-GO_BP-Unnamed_1317

Genes (51): AIFM1, BID, C4B, CCL18, CCL5, CDK5R1, CHRDL1, CLDN10, CNOT8, CPNE1, DEFB109B, FZD1, LEFTY2, MCM8, MRPL12, NDRG4, NELFE, NMNAT1, OPRPN, OR1D5, PDCD5, RABGGTB, RBM3, RELB, RGPD3, RPS16, SCARB2, SCO1, SEC14L1, SECTM1, SEMA6A, SLC35A2, SLCO1A2, SORT1, SPN, STK4, TFAP4, TGFB1I1, TGFB2, THADA, TLR4, TSC2, TUBA4A, UBE2V1, ULK1, USP46, VNN1, WNT9A, XPO1, ZFYVE28, ZW10
Column: bt-30-1-98-supple2.xlsx-GO_BP-Unnamed_1318

Genes (50): ARL6, ARRDC3, AURKA, BLK, BUB3, C4BPA, C5AR1, CARD9, CCKAR, CCL19, CCL5, CCL7, CCNB1, CD38, CLDN8, CPNE3, DPF2, FZD4, KDM2B, MARVELD3, MRPS12, NAPB, NEURL1, NR2F2, OR1E1, PDCD5, PRDM16, RAD9A, RANBP17, RCVRN, RPL23, RPS17, S100A9, SDCBP, SELENOK, SERPING1, SLC22A1, SLC9A1, SPTA1, ST3GAL1, TGFB3, TGFBR1, TRIB3, TSHB, UBE2V2, UTRN, WNK1, WNT9B, XRCC5, ZXDC
Column: bt-30-1-98-supple2.xlsx-GO_BP-Unnamed_1319

Genes (50): APLN, AURKB, BAG5, BMP4, BRCA1, C4BPB, CCL11, CCL20, CCL8, CEP78, CHP2, CHTF18, CLDN6, CPNE1, DEFA1B, ELOVL1, FKBP6, FZD7, HMCN1, HMGN5, LEFTY2, NEURL1, NLRP12, PHOX2B, PRDM14, PREX1, PTPN6, RAC1, RAD21, REL, REST, RPN1, RPS18, S100A10, SELP, SFPQ, SIX3, SLC22A3, SLC24A1, STX4, TFF1, TGFBR2, THBS1, TSHR, TSPAN8, UBE3A, UBE4A, VCP, XBP1, YY1
Column: bt-30-1-98-supple2.xlsx-GO_BP-Unnamed_1320

Genes (49): AP1M1, AP3D1, BICD1, BLK, C5, CCKBR, CCL11, CCL21, CCR2, CLDN2, DMRTC2, FAM161A, FIBP, FZD8, GOLPH3, JCAD, KIF20B, LONP1, LPAR2, MARK4, NDRG4, NDUFAF2, NFKBIZ, OR1E2, PPP1R3G, PTTG1, RAC2, RAF1, RELA, RET, RPN2, RPS19, S100B, SELP, SLC22A2, SLC3A2, SPMIP6, SRF, STXBP1, SUMO1, TFEB, TFPI, TGFBR1, TGFBR3, TSPAN6, TWIST1, VDAC1, XK, YWHAB
Column: bt-30-1-98-supple2.xlsx-GO_BP-Unnamed_1321

Genes (49): ARHGEF2, ARHGEF7, BAK1, BCL10, BMP5, BRAF, CCL13, CCL21, CCL22, CLDN1, CLSPN, CLSTN2, EPPK1, FBXO44, IER2, LPIN3, MAP3K13, MAPK12, MMP25, MUC5B, PAGR1, PINK1, RAC3, RAG1, RELB, RFC1, RPS2, RPS20, SELE, SF1, SH3RF1, SLC11A1, SLC22A4, SLITRK6, SPATA22, STRADA, SULT1A3, TGFB1, TGFBR2, TH, TIMP1, TMEM88, TMSB4X, TNFSF4, TXN, UCN, VDAC2, WNT3A, XRCC2
Column: bt-30-1-98-supple2.xlsx-GO_BP-Unnamed_1322

Genes (49): AGXT2, ARRDC4, BCL2L12, C5AR1, CCL14, CCL23, CCL24, CCR2, CDC73, CHRDL1, CLDN9, DLG5, DPF2, DRC9, FASTKD4, FEZ2, GJA10, KALRN, KIF13A, NR1H2, OR1G1, PLAA, PTN, PTPN11, RAB29, RAD51, RALB, REEP1, RFX2, RPS21, RPS3, SEMG1, SERPINB3, SFTPD, SHISA7, SLC22A5, SMARCA4, SMOC2, SPHK1, SRGAP2C, SRPK2, SUPV3L1, TGFB2, THBS1, TIMP2, TNF, VDAC3, XRCC5, ZFP36
Column: bt-30-1-98-supple2.xlsx-GO_BP-Unnamed_1323

Genes (48): ACD, ACVR1, ATP5IF1, BAIAP3, BEST1, BGLAP, BID, BMP2, BTC, CARD18, CBX2, CCL15, CCL24, CD4, CHMP4C, CRLF2, DEFB131A, FEZ1, FIGNL1, LOC102724197, NAA16, NOG, PARP9, PHACTR4, RAD51C, RAP2C, RBM26, REST, RFX3, RPS23, RPS3A, SART1, SHISA9, SKAP2, SLC33A1, SLC8A1, SLN, SSR1, SYT3, TGFB3, TIMP3, TNFAIP1, TNFRSF4, TSPO, VCP, YWHAE, ZBTB14, ZSWIM5
Column: bt-30-1-98-supple2.xlsx-GO_BP-Unnamed_1324

Genes (51): ACVR2A, ADAM17, AP3D1, AURKB, BID, BRCA2, C6, CAMSAP3, CCL16, CLEC7A, CX3CL1, DHRS3, DNAJA3, FGD3, GOLPH3, HAP1, HMBOX1, KDM4A, KLF4, MOAP1, OC90, OR3A3, PLEKHA3, POFUT3, PTPN13, RAD51D, RAPSN, RET, RFX4, ROCK2, RPS24, RPS4X, SCN1B, SESN2, SLC1A3, SLC9A1, SMARCB1, TCHP, TGFBR1, THBS4, THRA, TIMP4, TMBIM1, TNFAIP3, TRPV1, TSPYL2, TYRO3, VEGFA, VPS33A, YWHAG, ZIC2
Column: bt-30-1-98-supple2.xlsx-GO_BP-Unnamed_1325

Genes (51): BIK, BMP15, BMP7, CAPRIN2, CCL17, CCL25, CCND3, CEACAM1, EPB41L5, ESAM, ICE2, KALRN, MFHAS1, MTSS2, NAPSA, NOL6, PHLDB2, PLA2G2F, PLA2G6, PLCD4, PTPRA, RAF1, RAPGEF2, RARA, RFC1, RFX5, RPS25, RPS4Y1, RRAGC, SLC2A1, SMOC2, SNAP25, SNX16, SST, STK24, TAF9, TGFBR2, THPO, THRB, TLL1, TNFAIP6, TNFSF4, TRIP13, TYRO3, TYROBP, VEGFB, VSIR, YES1, YPEL3, YWHAH, ZNF8
Column: bt-30-1-98-supple2.xlsx-GO_BP-Unnamed_1326

Paper: PMC8724844 (part 132 of 138)
